Paper: PMC12434029 (part 1 of 2)
Source: Rummagene, which extracts columns of genes from supplementary tables. Genes are given as human symbols even where the study used another organism, and not in the table's order.

Column: Table2.xlsx-Vulcano_BREWvsDMEM_CINZIA-Genes
Genes (1375): A1BG, A2M, AARS1, ABCF1, ABHD14B, ABI1, ABI3BP, ABRACL, ACAA2, ACBD3, ACLY, ACP1, ACTB, ACTG1, ACTN1, ACTN3, ACTN4, ACTR2, ACTR3, ADA, ADAM10, ADAM12, ADAM17, ADAM19, ADAM9, ADAMTS12, ADAMTS2, ADAMTS20, ADAMTSL1, ADAR, ADD3, ADH5, ADIPOQ, ADM, ADSS2, AEBP1, AFG3L2, AFM, AGRN, AGT, AHCY, AHNAK, AHNAK2, AHSA1, AHSG, AIFM1, AIMP1, AK1, AK2, AKAP12, AKR1A1, AKR1B1, AKR1C3, ALB, ALCAM, ALDH16A1, ALDH5A1, ALDH9A1, ALDOA, ALDOC, ALYREF, AMPD2, ANGPT1, ANGPTL2, ANKHD1, ANP32A, ANP32B, ANP32E, ANPEP, ANTXR1, ANXA1, ANXA11, ANXA2, ANXA4, ANXA5, ANXA6, AP2A1, AP2B1, AP2M1, AP2S1, APEH, APEX1, API5, APLP2, APOA1, APOA2, APOB, APOD, APOE, APOH, APP, APRT, ARCN1, ARF4, ARF6, ARG1, ARHGAP1, ARHGDIA, ARPC1B, ARPC2, ARPC3, ARPC4, ARPC5L, ARSB, ASAH1, ASNS, ASPH, ASPN, ASS1, ATG2A, ATIC, ATOX1, ATP1A1, ATP1B3, ATP2B1, ATP5F1A, ATP5F1B, ATP5IF1, ATP6AP1, ATP6AP2, ATP6V1A, ATRN, AXL, AZGP1, B2M, B4GALT1, B4GAT1, BAG2, BAG3, BANF1, BASP1, BCAT1, BCL2L14, BGN, BLMH, BLNK, BMP1, BOLA2B, BPNT1, BSG, BST1, BTD, BTF3L4, BZW1, C1QB, C1QBP, C1QTNF5, C1R, C1RL, C1S, C2, C3, C9, CAB39, CACYBP, CAD, CALB2, CALD1, CALML5, CALR, CALU, CAND1, CANT1, CANX, CAP1, CAPG, CAPN1, CAPN2, CAPNS1, CAPRIN1, CAPZA1, CAPZA2, CAPZB, CARS1, CASP14, CAST, CAT, CAVIN1, CAVIN3, CBR1, CBX3, CC2D2B, CCDC124, CCDC80, CCN1, CCN2, CCN5, CCT2, CCT3, CCT4, CCT5, CCT6A, CCT7, CCT8, CD109, CD248, CD44, CD59, CD63, CD81, CD99, CDC27, CDC37, CDCA2, CDH11, CDH13, CDH2, CDSN, CDV3, CEP192, CFB, CFD, CFH, CFI, CFL1, CFL2, CHI3L1, CHID1, CHPF, CIRBP, CKAP4, CLEC11A, CLIC1, CLIC4, CLN5, CLP1, CLSTN1, CLTA, CLTB, CLTC, CLU, CMPK1, CNDP2, CNN2, CNN3, CNOT12, CNPY2, CNTN3, COL10A1, COL11A1, COL11A2, COL12A1, COL13A1, COL14A1, COL15A1, COL16A1, COL18A1, COL1A1, COL1A2, COL23A1, COL2A1, COL3A1, COL4A1, COL4A2, COL4A4, COL4A5, COL5A1, COL5A2, COL5A3, COL6A1, COL6A2, COL6A3, COL7A1, COL8A1, COL9A1, COLEC12, COLGALT1, COMP, COPA, COPB1, COPB2, COPE, COPG1, COPS2, COPS4, COPS6, COPZ1, CORO1C, COTL1, COX17, CP, CPA4, CPE, CPNE1, CPOX, CPPED1, CPQ, CRABP2, CRELD2, CRIP2, CRK, CRKL, CRTAP, CRYZ, CS, CSE1L, CSF1, CSPG4, CSRP1, CST3, CSTA, CSTB, CTBS, CTDSP2, CTHRC1, CTNNA1, CTNNB1, CTSA, CTSB, CTSC, CTSD, CTSF, CTSL, CTSZ, CUTA, CXCL12, CYB5R3, CYCS, CYFIP1, CZIB, DAG1, DARS1, DBI, DBN1, DBNL, DCD, DCN, DCTN2, DDAH1, DDAH2, DDB1, DDRGK1, DDT, DDX39B, DENND2A, DKK3, DLD, DLST, DNAJB11, DNAJC3, DNAJC8, DNAJC9, DNASE2, DNM1, DNM1L, DPF2, DPP3, DPP4, DPP7, DPT, DPYSL2, DPYSL3, DSC1, DSG1, DSP, DST, DSTN, DYNC1H1, DYNC1I2, DYNC1LI2, DYNLRB1, DYRK4, ECI1, ECM1, EDEM2, EDF1, EDIL3, EEA1, EEF1A1, EEF1B2, EEF1D, EEF1G, EEF2, EFEMP1, EFEMP2, EFHD2, EHD2, EIF2A, EIF2B4, EIF2S1, EIF2S2, EIF2S3, EIF3A, EIF3B, EIF3E, EIF3F, EIF3G, EIF3H, EIF3I, EIF3L, EIF4A1, EIF4B, EIF4EBP1, EIF4G1, EIF4H, EIF5A, EIF6, ELN, ELOB, ELOC, EMILIN1, EMILIN2, EML6, ENO1, ENO2, ENOPH1, ENPP2, EP300, EPB41L2, EPB41L3, EPPK1, EPRS1, EPS8L2, ERAP1, ERO1A, ERP29, ERP44, ESD, ETF1, EWSR1, EXT1, EXT2, EXTL2, EZR, F10, F2, FABP5, FAF1, FAH, FAHD1, FAM20A, FAM3C, FAP, FARSA, FAS, FASN, FAT4, FBLN1, FBLN2, FBLN5, FBN1, FBN2, FDPS, FECH, FERMT2, FGF7, FGFR1, FH, FHL1, FKBP10, FKBP14, FKBP1A, FKBP2, FKBP3, FKBP4, FKBP7, FKBP9, FLG, FLG2, FLNA, FLNB, FLNC, FLRT2, FMOD, FN1, FNDC1, FRAS1, FRMPD1, FSCN1, FST, FSTL1, FTH1, FUBP1, FUBP3, FUCA2, FUS, FZR1, G3BP1, G3BP2, G6PD, GAA, GALM, GALNS, GALNT1, GALNT10, GALNT2, GALNT5, GANAB, GAPDH, GARS1, GAS6, GBA1, GBE1, GC, GCLC, GDF6, GDI1, GDI2, GFOD2, GFPT1, GGCT, GGH, GLA, GLB1, GLO1, GLOD4, GLRX, GLRX3, GLUD1, GM2A, GMFB, GNA11, GNAI2, GNAS, GNB1, GNG12, GNPDA1, GNPDA2, GNPNAT1, GNPTG, GNS, GOLM1, GOT1, GOT2, GPC1, GPI, GPNMB, GPS1, GPX3, GREM1, GRN, GSN, GSR, GSS, GSTO1, GSTP1, GYG1, H1-4, H1-5, H3-7, H4C16, H6PD, HAPLN1, HARS1, HBA2, HBB, HDGF, HDGFL3, HDLBP, HEBP2, HEPH, HEXA, HEXB, HK1, HLA-A, HLA-C, HMCN1, HMGA1, HMGB1, HMGB2, HMGB3, HMGN2, HNRNPA1, HNRNPA2B1, HNRNPA3, HNRNPAB, HNRNPC, HNRNPD, HNRNPDL, HNRNPF, HNRNPH1, HNRNPK, HNRNPL, HNRNPR, HNRNPU, HNRNPUL2, HOATZ, HP, HPRT1, HPX, HRNR, HSP90AA1, HSP90AB1, HSP90B1, HSPA13, HSPA4, HSPA5, HSPA8, HSPA9, HSPB1, HSPD1, HSPE1, HSPG2, HSPH1, HTRA1, HTRA3, HYOU1, IDE, IDH1, IDH2, IFT25, IGF1R, IGF2R, IGFBP3, IGFBP4, IGFBP5, IGFBP6, IGFBP7, IL1RAP, ILF2, ILF3, ILK, IMP4, IMPDH2, INHBA, INO80, IPO5, IPO7, IQGAP1, ISLR, ITGA5, ITGAV, ITGB1, ITGB5, ITGB6, ITGBL1, ITIH1, ITIH2, ITIH3, JAKMIP3, JPT1, JPT2, JUP, KANK1, KARS1, KCNH6, KCTD12, KHDRBS1, KHSRP, KIAA0319L, KIF3A, KIF5B, KITLG, KPNA3, KPNB1, KPRP, KREMEN2, KRT1, KRT10, KRT13, KRT14, KRT16, KRT17, KRT2, KRT23, KRT27, KRT4, KRT5, KRT6A, KRT6B, KRT71, KRT72, KRT74, KRT76, KRT77, KRT78, KRT80, KRT9, KTN1, KYAT3, LAMA1, LAMA2, LAMA4, LAMB1, LAMB2, LAMC1, LAMP1, LAMP2, LAMTOR3, LARS2, LASP1, LAYN, LCN1, LDHA, LDHAL6B, LDHB, LGALS1, LGALS3, LGALS3BP, LGMN, LILRB5, LIPA, LMAN1, LMAN2, LMCD1, LMNA, LMNB1, LMNB2, LMO7, LMTK1, LOX, LOXL1, LOXL2, LPP, LRG1, LRP1, LRRC15, LRRFIP1, LTA4H, LTBP1, LTBP2, LTF, LUM, LYST, LYZ, MACROH2A1, MAGOH, MAGOHB, MAMDC2, MAN1A1, MAN1B1, MAN2A1, MAN2B2, MANBA, MANF, MAP1A, MAP1B, MAP1LC3A, MAP4, MAPK1, MAPK15, MAPK8IP3, MAPRE1, MARCKS, MARCKSL1, MASP1, MAT2A, MCFD2, MCM3, MDH1, MDH2, ME1, MEGF8, MESD, METRNL, MFAP2, MFAP4, MFAP5, MFGE8, MGAT1, MGAT2, MIEN1, MME, MMP1, MMP11, MMP14, MMP19, MMP2, MMP3, MOXD1, MRC2, MS4A14, MSN, MTAP, MTDH, MTPN, MUC5AC, MVP, MXRA5, MXRA7, MXRA8, MYDGF, MYH9, MYL6, MYO10, MYO1C, MYO1D, MYO5B, MYOF, MYT1L, NAA15, NACA, NAGK, NAGLU, NAMPT, NANS, NAP1L1, NARS1, NASP, NAXE, NBL1, NDNF, NDST1, NEDD8, NENF, NEO1, NES, NFASC, NIBAN2, NID1, NID2, NIF3L1, NIN, NIPSNAP3A, NLN, NME1, NME2, NNMT, NONO, NOP2, NPC2, NPEPPS, NPM1, NQO1, NRDC, NRP1, NRP2, NSFL1C, NT5E, NUCB1, NUCB2, NUCKS1, NUCLEOLIN, NUDC, NUDT13, NUDT5, NUTF2, OAF, OGN, OLA1, OLFM1, OLFML1, OLFML2B, OLFML3, OMD, ORM1, ORM2, OS9, OTUB1, OXCT1, P3H1, P4HA1, P4HA2, P4HB, PA2G4, PABPC1, PAFAH1B1, PAFAH1B2, PAICS, PAM, PAMR1, PAPPA, PARK7, PARVA, PBDC1, PCBP1, PCBP2, PCDH18, PCDHGC3, PCK2, PCMT1, PCMTD2, PCNA, PCOLCE, PCSK5, PCSK9, PCYOX1, PDAP1, PDCD5, PDCD6, PDCD6IP, PDGFD, PDGFRA, PDGFRB, PDGFRL, PDIA3, PDIA4, PDIA6, PDLIM1, PDLIM4, PDLIM7, PDXK, PEA15, PEBP1, PEPD, PFAS, PFDN2, PFDN4, PFKP, PFN1, PFN2, PGAM1, PGD, PGK1, PGLS, PGM1, PGM2, PGM3, PGRMC1, PHGDH, PI16, PICALM, PIN4, PIP, PITPNB, PKD2L1, PKM, PLA2G15, PLAC9, PLAUR, PLBD2, PLEC, PLIN3, PLOD1, PLOD2, PLOD3, PLP2, PLS3, PLTP, PLXDC2, PLXNB2, PNP, PODN, POFUT1, POFUT4, POSTN, PPA1, PPARD, PPIA, PPIB, PPIC, PPIF, PPIL1, PPIL3, PPP1CA, PPP1CB, PPP1R12A, PPP1R14B, PPP1R18, PPP1R3F, PPP2R1A, PPP3R1, PPP4C, PPP4R3B, PRAF2, PRCP, PRDX1, PRDX2, PRDX3, PRDX4, PRDX5, PRDX6, PREP, PRG4, PRKAR1A, PRKCSH, PRMT1, PROCR, PROS1, PRSS23, PRSS3, PSAP, PSAT1, PSG5, PSMA1, PSMA2, PSMA3, PSMA4, PSMA5, PSMA6, PSMA7, PSMB1, PSMB2, PSMB3, PSMB4, PSMB5, PSMB6, PSMB7, PSMC1, PSMC2, PSMC3, PSMC5, PSMC6, PSMD1, PSMD11, PSMD12, PSMD13, PSMD14, PSMD2, PSMD3, PSMD6, PSMD9, PSME1, PSME2, PSME3, PTBP1, PTGES3, PTGFRN, PTGR1, PTK7, PTMA, PTMS, PTPRG, PTPRK, PTX3, PVR, PXDN, PYCARD, PYGB, PYGL, PYM1, QPCT, QSOX1, RAB1B, RAB2A, RAB35, RAB7A, RACK1, RAD23A, RAD23B, RALA, RAN, RANBP1, RANBP3, RANBP6, RAP1B, RARRES2, RARS1, RBBP4, RBBP9, RBM15, RBM8A, RBMX, RCC2, RCN1, RCN2, RCN3, RDX, RECK, RECQL, RERE, REXO2, RGS3, RHOA, RNASE4, RNASET2, RNH1, RNPEP, RO60, ROCK1, ROS1, RPL10, RPL10A, RPL11, RPL12, RPL13A, RPL14, RPL15, RPL17, RPL18, RPL18A, RPL19, RPL21, RPL22, RPL23, RPL23A, RPL24, RPL27A, RPL28, RPL3, RPL34, RPL38, RPL4, RPL5, RPL6, RPL7, RPL7A, RPLP0, RPLP1, RPLP2, RPN1, RPN2, RPS10, RPS11, RPS12, RPS14, RPS16, RPS17, RPS18, RPS19, RPS2, RPS20, RPS21, RPS23, RPS24, RPS25, RPS28, RPS3, RPS3A, RPS4X, RPS5, RPS6, RPS6KA4, RPS7, RPS8, RPS9, RPSA, RRAS, RRAS2, RRBP1, RSU1, RTN4, RTRAF, RUVBL1, RUVBL2, RWDD1, S100A10, S100A11, S100A13, S100A16, S100A4, S100A6, S100A7, S100A8, S100A9, SAR1A, SARS1, SBDS, SCARB2, SCP2, SCRG1, SCRN1, SDC1, SDC2, SDC4, SDCBP, SDF4, SDHA, SEC23A, SEC24C, SEC31A, SELENBP1, SELENOM, SEMA7A, SEMG1, SEPTIN11, SEPTIN2, SEPTIN7, SEPTIN9, SERBP1, SERPINA1, SERPINA3, SERPINA7, SERPINB1, SERPINB2, SERPINB6, SERPINB7, SERPINB8, SERPINC1, SERPIND1, SERPINE1, SERPINE2, SERPINF1, SERPINF2, SERPING1, SERPINH1, SET, SF1, SF3A1, SF3B1, SF3B2, SF3B3, SF3B4, SFPQ, SGCE, SGTA, SH3BGRL, SH3BGRL3, SHISA5, SHMT2, SIAE, SIL1, SKP1, SLC1A5, SLC22A4, SLC25A12, SLC25A3, SLC25A6, SLC35E1, SLC3A2, SLIT3, SMS, SND1, SNRNP70, SNRPD1, SNRPD2, SNRPD3, SNRPE, SNX12, SNX14, SNX3, SNX9, SOD1, SOD2, SOD3, SPARC, SPECC1, SPOCK1, SPON1, SPON2, SPTAN1, SPTBN1, SQSTM1, SRGN, SRM, SRP9, SRPX, SRPX2, SRSF1, SRSF2, SRSF6, SSB, SSBP1, SSC5D, SSR4, ST13, STC2, STIP1, STK17A, STMN1, STMN2, STRAP, STX7, SUB1, SUMF1, SUMF2, SVEP1, SYNCRIP, SYNE2, TAF15, TAGLN, TAGLN2, TAGLN3, TALDO1, TARS1, TAX1BP1, TBCA, TCP1, TF, TFG, TFRC, TGFB1, TGFBI, TGM1, TGM3, TGOLN2, THBS1, THBS2, THBS3, THOP1, THY1, TIMP1, TIMP2, TKT, TKTL2, TLN1, TMC4, TMPO, TMSB4X, TNC, TNFAIP6, TNFRSF12A, TNPO1, TNRC18, TOGARAM1, TOLLIP, TOM1, TOR1B, TP53I3, TPD52L2, TPI1, TPM1, TPM2, TPM3, TPM4, TPP1, TPP2, TPT1, TRAPPC3, TRHDE, TRIM28, TSN, TSPAN14, TTLL6, TTN, TTR, TUBA1B, TUBA1C, TUBB, TUBB4B, TUBB6, TUFM, TWF1, TWF2, TXN, TXN2, TXNDC12, TXNDC17, TXNDC5, TXNL1, TXNRD1, U2AF2, UBA1, UBAP2L, UBE2I, UBE2K, UBE2L3, UBE2N, UBE2V2, UBFD1, UBQLN1, UCHL1, UCHL3, UFC1, UFM1, UGDH, UGGT1, UGP2, ULBP2, UPF2, USO1, USP14, USP5, VASN, VASP, VAT1, VBP1, VCAM1, VCAN, VCL, VCP, VDAC1, VEGFA, VEGFC, VIM, VIT, VPS26A, VPS26B, VPS35, VTA1, VTN, WARS1, WASL, WDR1, WDR77, XPNPEP1, XPO1, XRCC5, XRCC6, XYLT1, YARS1, YBX1, YBX3, YIPF3, YKT6, YRDC, YWHAB, YWHAE, YWHAG, YWHAH, YWHAQ, YWHAZ, ZNF207, ZNF518A, ZYX

Column: Table3.xlsx-CM_and_evs_BREW_Venn_table-T_ids
Genes (1752): A1BG, A2M, A2ML1, AARS1, ABCB6, ABCC1, ABCF1, ABHD14B, ABI1, ABI3BP, ABRACL, ACAA2, ACAT1, ACAT2, ACBD3, ACE, ACLY, ACO2, ACP1, ACP2, ACTB, ACTG1, ACTN1, ACTN3, ACTN4, ACTR1A, ACTR2, ACTR3, ACYP1, ADA, ADAM10, ADAM12, ADAM17, ADAM19, ADAM9, ADAMTS12, ADAMTS2, ADAMTS20, ADAMTS7, ADAMTSL1, ADAR, ADD1, ADD3, ADH5, ADM, ADSS2, AEBP1, AFM, AGA, AGRN, AGT, AHCY, AHNAK, AHNAK2, AHR, AHSA1, AHSG, AIFM1, AIMP1, AK1, AK2, AK3, AK6, AKAP12, AKR1A1, AKR1B1, AKR1C3, ALAD, ALB, ALCAM, ALDH16A1, ALDH5A1, ALDH9A1, ALDOA, ALDOC, ALOX12B, ALOXE3, AMPD2, ANGPT1, ANGPTL2, ANGPTL4, ANP32A, ANP32B, ANP32E, ANPEP, ANTXR1, ANXA1, ANXA11, ANXA2, ANXA4, ANXA5, ANXA6, ANXA7, AP1B1, AP1G1, AP1M1, AP2A1, AP2B1, AP2M1, AP2S1, APCS, APEH, APEX1, API5, APOA1, APOA2, APOA4, APOB, APOC1, APOC3, APOD, APOE, APOH, APP, APRT, ARCN1, ARF4, ARF6, ARG1, ARHGAP1, ARHGAP32, ARHGDIA, ARL2BP, ARPC1B, ARPC2, ARPC3, ARPC4, ARPC5, ARSA, ARSB, ASAH1, ASL, ASNS, ASPH, ASPM, ASPN, ASPRV1, ASS1, ATIC, ATOX1, ATP1A1, ATP1B3, ATP2A2, ATP2B1, ATP2B4, ATP5F1A, ATP5F1B, ATP5IF1, ATP6AP1, ATP6AP2, ATP6V1A, ATP6V1B2, ATRN, ATXN2L, AXL, AZGP1, B2M, B4GALT1, B4GAT1, BAG2, BAG3, BAG4, BANF1, BASP1, BCAT1, BCHE, BCL11A, BGN, BLMH, BLNK, BMP1, BOLA2B, BPNT1, BSG, BST1, BTD, BTF3L4, BTNL2, BZW1, C16orf82, C1QA, C1QB, C1QBP, C1QC, C1QTNF3, C1QTNF5, C1R, C1RL, C1S, C2, C3, C4BPA, C9, CAB39, CAB39L, CACNA2D1, CACYBP, CAD, CALD1, CALHM5, CALML3, CALML5, CALR, CALU, CAND1, CANT1, CANX, CAP1, CAPG, CAPN1, CAPN2, CAPN5, CAPNS1, CAPRIN1, CAPZA1, CAPZA2, CAPZB, CARM1, CARS1, CASK, CASP14, CAT, CAV1, CAVIN1, CAVIN3, CBR1, CBX3, CC2D2B, CCAR2, CCDC124, CCDC126, CCDC80, CCN1, CCN2, CCN5, CCT2, CCT3, CCT4, CCT5, CCT6A, CCT6B, CCT7, CCT8, CD109, CD151, CD177, CD248, CD276, CD44, CD47, CD55, CD59, CD5L, CD63, CD81, CD82, CD9, CD99, CD99L2, CDC27, CDC37, CDC42, CDH11, CDH13, CDH2, CDSN, CDV3, CEP192, CFAP45, CFB, CFD, CFH, CFHR1, CFL1, CFL2, CHID1, CHMP6, CHORDC1, CHP1, CHPF, CIRBP, CKAP4, CKAP5, CLEC11A, CLIC1, CLIC4, CLN5, CLPP, CLPX, CLSTN1, CLTA, CLTB, CLTC, CLU, CMBL, CMPK1, CNDP2, CNN2, CNN3, CNOT12, CNP, CNPY2, CNTN3, COL10A1, COL11A1, COL11A2, COL12A1, COL14A1, COL15A1, COL16A1, COL18A1, COL1A1, COL1A2, COL23A1, COL2A1, COL3A1, COL4A1, COL4A2, COL4A4, COL4A5, COL5A1, COL5A2, COL5A3, COL6A1, COL6A2, COL6A3, COL6A5, COL7A1, COL8A1, COL9A1, COLEC12, COLGALT1, COMP, COPA, COPB1, COPB2, COPE, COPG1, COPS2, COPS3, COPS4, COPS5, COPS6, COPS7A, COPS8, COPZ1, CORO1B, CORO1C, COTL1, COX17, COX7A2, CP, CPA4, CPE, CPNE1, CPNE3, CPOX, CPPED1, CPQ, CPSF6, CRABP2, CRELD2, CRIP2, CRK, CRKL, CRTAP, CRYBG1, CRYZ, CS, CSE1L, CSF1, CSPG4, CSRP1, CST3, CST6, CSTA, CSTB, CSTF3, CTBS, CTDSP2, CTH, CTHRC1, CTNNA1, CTNNB1, CTNND1, CTSA, CTSB, CTSC, CTSD, CTSH, CTSL, CTSV, CTSZ, CUL1, CUTA, CYCS, CYFIP1, CYRIB, CZIB, DAG1, DARS1, DBI, DBN1, DBNL, DCD, DCN, DCPH1, DCTN1, DCTN2, DCUN1D1, DDAH1, DDAH2, DDB1, DDOST, DDR2, DDRGK1, DDT, DDX1, DDX21, DDX42, DENND2A, DERA, DHX57, DHX9, DKK3, DLD, DLG1, DLST, DMBT1, DNAJB11, DNAJB4, DNAJC3, DNAJC8, DNAJC9, DNASE2, DNM1, DNM1L, DNM3, DNPEP, DPF2, DPP3, DPP4, DPP7, DPT, DPYSL2, DPYSL3, DRG1, DSC1, DSC3, DSG1, DSP, DST, DSTN, DTX3L, DUT, DYNC1H1, DYNC1I2, DYNLRB1, ECH1, ECHS1, ECI1, ECM1, ECM2, EDEM2, EDIL3, EEA1, EEF1A1, EEF1B2, EEF1D, EEF1G, EEF2, EFEMP1, EFEMP2, EFHD2, EFNB1, EFTUD2, EGFR, EHD1, EHD2, EHD4, EIF2A, EIF2S1, EIF2S2, EIF2S3, EIF3A, EIF3B, EIF3E, EIF3F, EIF3G, EIF3H, EIF3I, EIF3L, EIF4A1, EIF4B, EIF4EBP1, EIF4G1, EIF4H, EIF5A, ELAVL1, ELOB, ELOC, EMILIN1, EMILIN2, ENG, ENO1, ENO2, ENOPH1, ENPP1, ENPP2, EPB41L2, EPB41L3, EPHA2, EPHB3, EPPK1, EPRS1, EPS8L2, ERAP1, ERFL, ERO1A, ERP29, ERP44, ESD, ETF1, ETFA, EVA1A, EVPL, EWSR1, EXOSC7, EXOSC9, EXT1, EXT2, EXTL2, EZR, F10, F2, FABP3, FABP5, FAF1, FAH, FAHD1, FAM184B, FAM20A, FAM3C, FAP, FARP1, FARSA, FAS, FASN, FAT1, FAT4, FBLN1, FBLN2, FBLN5, FBN1, FBN2, FDPS, FER, FERMT2, FERMT3, FGA, FGB, FGFR1, FGFR4, FH, FHL1, FKBP10, FKBP11, FKBP14, FKBP1A, FKBP2, FKBP3, FKBP4, FKBP7, FKBP9, FLG, FLG2, FLNA, FLNB, FLNC, FLOT1, FLOT2, FLRT2, FMOD, FN1, FNDC1, FRAS1, FRMPD1, FSCN1, FST, FSTL1, FSTL3, FTH1, FTL, FUBP1, FUBP3, FUCA2, FXN, FZR1, G3BP1, G3BP2, G6PD, GAA, GABARAPL2, GALNS, GALNT1, GALNT10, GALNT2, GALNT5, GALNT7, GANAB, GAPDH, GARS1, GAS6, GBA1, GBE1, GBP1, GC, GCLC, GDF6, GDI1, GDI2, GDPD3, GFOD2, GGCT, GGH, GHR, GJA1, GLA, GLB1, GLG1, GLIPR2, GLO1, GLOD4, GLRX, GLRX3, GLUD1, GLUL, GM2A, GMFB, GMPPB, GMPR2, GNA11, GNAI2, GNAI3, GNAS, GNB1, GNB2, GNG12, GNG5, GNPDA1, GNPDA2, GNPNAT1, GNPTG, GNS, GOLGA7, GOLM1, GON7, GORASP2, GOT1, GOT2, GPC1, GPI, GPNMB, GPS1, GRB2, GREM1, GRN, GRPEL1, GSDMA, GSN, GSR, GSS, GSTM2, GSTO1, GSTP1, GYG1, H1-4, H1-5, H2AZ2, H2BC26, H3-7, H4C16, H6PD, HAL, HAPLN1, HARS1, HAS2, HBA2, HBB, HDGF, HDGFL3, HDLBP, HEBP2, HEPH, HEXA, HEXB, HGS, HIBCH, HK1, HLA-A, HLA-C, HMBS, HMCN1, HMGA1, HMGB1, HMGB2, HMGB3, HMGN2, HMOX1, HMOX2, HNRNPA1, HNRNPA2B1, HNRNPA3, HNRNPAB, HNRNPC, HNRNPD, HNRNPDL, HNRNPF, HNRNPH1, HNRNPK, HNRNPL, HNRNPM, HNRNPR, HNRNPU, HNRNPUL2, HOATZ, HP, HPRT1, HPX, HRG, HRNR, HSP90AA1, HSP90AB1, HSP90B1, HSPA13, HSPA4, HSPA5, HSPA8, HSPA9, HSPB1, HSPD1, HSPE1, HSPG2, HSPH1, HTRA1, HYOU1, IDE, IDH1, IDH2, IDI1, IFITM3, IFT25, IGF1R, IGF2R, IGFBP3, IGFBP4, IGFBP6, IGFBP7, IGSF8, IL1RAP, IL1RAPL1, ILF2, ILF3, ILK, IMMT, IMP4, IMPA1, IMPDH2, INHBA, INO80, IPO5, IPO7, IPO9, IQGAP1, ISLR, IST1, ITGA11, ITGA2, ITGA3, ITGA4, ITGA5, ITGAV, ITGB1, ITGB5, ITGB6, ITGBL1, ITIH1, ITIH2, ITIH4, ITIH5, ITM2B, JAKMIP3, JCHAIN, JPT1, JPT2, JUP, KANK1, KARS1, KCNH6, KCTD12, KHDRBS1, KHSRP, KIAA0319L, KIF5B, KITLG, KLK7, KNG1, KPLCE, KPNA3, KPNA4, KPNB1, KPRP, KRAS, KREMEN2, KRT1, KRT10, KRT13, KRT14, KRT16, KRT17, KRT2, KRT23, KRT24, KRT27, KRT31, KRT32, KRT33A, KRT33B, KRT34, KRT4, KRT5, KRT6A, KRT6B, KRT71, KRT72, KRT74, KRT76, KRT77, KRT78, KRT79, KRT80, KRT82, KRT85, KRT86, KRT9, KRTAP16-1, KTN1, KYAT3, LACRT, LAMA1, LAMA2, LAMA4, LAMB1, LAMB2, LAMC1, LAMP1, LAMP2, LAMTOR1, LAMTOR3, LAMTOR5, LAP3, LARS1, LASP1, LCN1, LDHA, LDHAL6B, LDHB, LDLR, LFNG, LGALS1, LGALS3, LGALS3BP, LGALS7B, LGMN, LILRB5, LIN7C, LIPA, LMAN1, LMAN2, LMCD1, LMNA, LMNB1, LMNB2, LMTK1, LORICRIN, LOX, LOXL1, LOXL2, LPA, LPAR1, LPIN3, LPP, LRG1, LRP1, LRRC15, LRRC17, LRRC59, LRRFIP1, LSM3, LTA4H, LTBP1, LTBP2, LTBP3, LTF, LUM, LYPD3, LYST, LYZ, MACF1, MACROH2A1, MAGOH, MAGOHB, MAMDC2, MAN1A1, MAN1B1, MAN2A1, MAN2B1, MAN2B2, MANBA, MANF, MAP1B, MAP1LC3A, MAP4, MAPK1, MAPK15, MAPK8IP3, MAPRE1, MARCKS, MASP1, MAST4, MAT2A, MAT2B, MATR3, MCCC1, MCFD2, MCM3, MDH1, MDH2, ME1, MEGF8, MESD, METAP2, METRNL, MFAP2, MFAP4, MFAP5, MFGE8, MFSD1, MGAT1, MGAT2, MIEN1, MIF, MIX23, MME, MMP1, MMP11, MMP14, MMP19, MMP2, MMP3, MOXD1, MPZL1, MRC2, MRGPRF, MS4A14, MSN, MT-CO2, MTAP, MTDH, MTHFD1, MTOR, MTPN, MUC5AC, MUCL1, MVB12A, MVP, MXRA5, MXRA8, MYADM, MYDGF, MYG1, MYH10, MYH9, MYL6, MYO10, MYO1B, MYO1C, MYOF, NAA15, NACA, NAGK, NAGLU, NANS, NAP1L1, NAP1L4, NARS1, NASP, NAXE, NBL1, NCCRP1, NCKAP1, NCSTN, NDNF, NDST1, NEDD8, NEK2, NENF, NEO1, NES, NEXN, NIBAN2, NID1, NID2, NIF3L1, NLN, NME1, NME2, NMT1, NNMT, NONO, NOP16, NOP2, NPC2, NPEPL1, NPEPPS, NPM1, NRAS, NRDC, NRP1, NRP2, NSFL1C, NT5DC1, NT5E, NTM, NUCB1, NUCB2, NUCKS1, NUCLEOLIN, NUDC, NUDT13, NUDT21, NUDT5, NUMA1, NUTF2, OAF, OGN, OLA1, OLFML1, OLFML2B, OLFML3, OMD, ORM1, ORM2, OS9, OTUB1, OXCT1, OXSR1, P3H1, P4HA1, P4HA2, P4HB, PA2G4, PABPC1, PAFAH1B1, PAFAH1B2, PAICS, PALLD, PAM, PAMR1, PAPOLA, PAPPA, PARK7, PARP1, PARP4, PARVA, PBDC1, PC, PCBP1, PCBP2, PCDH18, PCDHA8, PCDHGC3, PCK2, PCMT1, PCMTD2, PCNA, PCOLCE, PCSK5, PCSK9, PCYOX1, PDAP1, PDCD5, PDCD6, PDCD6IP, PDGFD, PDGFRB, PDGFRL, PDIA3, PDIA4, PDIA6, PDLIM1, PDLIM4, PDLIM7, PDXK, PEA15, PEBP1, PEPD, PF4, PFAS, PFDN1, PFDN2, PFDN4, PFDN5, PFDN6, PFKP, PFN1, PFN2, PGAM1, PGD, PGK1, PGLS, PGLYRP2, PGM1, PGM2, PGM3, PGP, PGRMC1, PHGDH, PICALM, PIGR, PIN4, PIP, PITHD1, PITPNB, PKM, PKP1, PLA2G15, PLAU, PLAUR, PLBD2, PLCB3, PLEC, PLEK, PLIN3, PLOD1, PLOD2, PLOD3, PLP2, PLPP3, PLS3, PLSCR3, PLTP, PLXDC2, PLXNB2, PM20D1, PNP, PODN, POF1B, POFUT1, POFUT4, POPDC1, POSTN, PPA1, PPBP, PPIA, PPIB, PPIC, PPIE, PPIH, PPIL1, PPIL3, PPL, PPP1CA, PPP1CB, PPP1R14B, PPP1R3F, PPP2R1A, PPP2R5D, PPP3R1, PPP4C, PPP4R3B, PPP5C, PRAF2, PRCP, PRDX1, PRDX2, PRDX3, PRDX4, PRDX5, PRDX6, PREP, PRH2, PRKACA, PRKAR1A, PRKCSH, PRMT1, PROCR, PROS1, PRPF19, PRR4, PRRC1, PRSS23, PRSS3, PSAP, PSAPL1, PSAT1, PSMA1, PSMA2, PSMA3, PSMA4, PSMA5, PSMA6, PSMA7, PSMB1, PSMB10, PSMB2, PSMB3, PSMB4, PSMB5, PSMB6, PSMB7, PSMB8, PSMB9, PSMC1, PSMC2, PSMC3, PSMC4, PSMC5, PSMC6, PSMD1, PSMD11, PSMD12, PSMD13, PSMD14, PSMD2, PSMD3, PSMD5, PSMD6, PSMD9, PSME1, PSME2, PSME3, PSPH, PTBP1, PTBP2, PTGDS, PTGES3, PTGFRN, PTGR1, PTK7, PTMA, PTMS, PTPA, PTPRG, PTPRK, PTTG1IP, PTX3, PUF60, PVR, PXDN, PYCARD, PYCR3, PYGB, PYGL, QARS1, QPCT, QPRT, QSOX1, RAB10, RAB13, RAB14, RAB1A, RAB1B, RAB23, RAB2A, RAB33B, RAB35, RAB5C, RAB6A, RAB7A, RAB8A, RAB8B, RACK1, RAD23B, RALA, RALB, RAN, RANBP1, RANBP3, RANBP6, RAP1A, RAP1B, RAP2B, RARRES2, RARS1, RBBP4, RBBP9, RBFOX2, RBM15, RBM39, RBM8A, RBMX, RBP1, RCC2, RCN1, RCN3, RDH14, RDX, RECK, RECQL, RERE, REXO2, RFTN1, RGS3, RHOA, RHOC, RHOG, RMDN1, RNASE4, RNASET2, RNH1, RNPEP, RO60, ROCK1, ROS1, RP2, RPL10, RPL10A, RPL11, RPL12, RPL13, RPL13A, RPL14, RPL15, RPL17, RPL18, RPL18A, RPL19, RPL21, RPL22, RPL23, RPL23A, RPL27A, RPL28, RPL3, RPL31, RPL34, RPL38, RPL4, RPL5, RPL6, RPL7, RPL7A, RPLP0, RPLP1, RPLP2, RPN1, RPN2, RPS10, RPS11, RPS12, RPS13, RPS14, RPS16, RPS17, RPS18, RPS19, RPS2, RPS20, RPS21, RPS24, RPS25, RPS26, RPS28, RPS3, RPS3A, RPS4X, RPS5, RPS6, RPS6KA4, RPS7, RPS8, RPS9, RPSA, RRAS, RRAS2, RRBP1, RSU1, RTN3, RTN4, RTRAF, RUVBL1, RUVBL2, RWDD1, S100A10, S100A11, S100A13, S100A14, S100A16, S100A3, S100A4, S100A6, S100A7, S100A8, S100A9, S100P, SARNP, SARS1, SBDS, SBSN, SCAMP3, SCARB2, SCGB1D2, SCP2, SCRG1, SCRN1, SDC1, SDC2, SDC4, SDCBP, SDF4, SDHA, SEC13, SEC23A, SEC24C, SEC24D, SEC31A, SELENBP1, SELENOM, SEMA3C, SEMA5A, SEMA6A, SEMA7A, SEMG2, SEPTIN11, SEPTIN2, SEPTIN7, SEPTIN9, SERBP1, SERINC1, SERINC5, SERPINA1, SERPINA12, SERPINA3, SERPINB1, SERPINB12, SERPINB3, SERPINB5, SERPINB6, SERPINB7, SERPINC1, SERPIND1, SERPINE1, SERPINE2, SERPINF1, SERPINF2, SERPING1, SERPINH1, SET, SF1, SF3A1, SF3A2, SF3B1, SF3B2, SF3B3, SF3B4, SFN, SFPQ, SFRP2, SGCB, SGCD, SGCE, SGTA, SH2D3C, SH3BGRL, SH3BGRL3, SH3GL1, SHISA5, SHMT1, SIAE, SIL1, SKP1, SLC16A1, SLC16A3, SLC1A4, SLC1A5, SLC25A12, SLC25A3, SLC25A5, SLC25A6, SLC2A1, SLC31A1, SLC35E1, SLC38A2, SLC38A5, SLC39A10, SLC39A14, SLC3A2, SLC44A1, SLC44A2, SLC7A1, SLC7A5, SLIT2, SMNDC1, SMS, SNAP23, SND1, SNRNP200, SNRNP70, SNRPA, SNRPD1, SNRPD2, SNRPD3, SNRPE, SNRPF, SNX12, SNX14, SNX3, SNX9, SOD1, SOD2, SPAG17, SPARC, SPECC1, SPOCK1, SPON1, SPON2, SPRR2E, SPTAN1, SPTBN1, SQSTM1, SRGN, SRI, SRM, SRP54, SRP68, SRP9, SRPRA, SRPX, SRPX2, SRRM2, SRSF1, SRSF2, SRSF3, SRSF6, SSB, SSBP1, SSC5D, SSR1, SSR4, SSRP1, ST13, STAM, STC2, STIP1, STK17A, STMN1, STOM, STRAP, STX12, STX4, STX7, STXBP3, SUB1, SUGT1, SULF2, SUMF1, SUMF2, SVEP1, SYNCRIP, SYNE2, SYT9, TAGLN, TAGLN2, TAGLN3, TALDO1, TARDBP, TARS1, TAX1BP1, TAX1BP3, TBC1D5, TBCA, TBCB, TCN2, TCOF1, TCP1, TENM2, TENM3, TF, TFG, TFRC, TGFB1, TGFB2, TGFBI, TGM1, TGM3, TGM5, TGOLN2, THBS1, THBS2, THBS3, THOP1, THRAP3, THY1, TIGAR, TIMP1, TIMP2, TIMP3, TIPRL, TKT, TKTL2, TLN1, TMED10, TMED2, TMED9, TMEM119, TMPO, TMSB4X, TNC, TNFAIP6, TNFRSF12A, TNPO1, TNRC18, TOGARAM1, TOLLIP, TOM1, TOR1AIP2, TOR1B, TP53BP1, TP53I3, TPBG, TPD52L2, TPI1, TPM1, TPM2, TPM3, TPM4, TPP1, TPP2, TPT1, TRANK1, TRAP1, TRAPPC3, TRHDE, TRIM28, TRIP10, TSG101, TSLIG1, TSN, TSNAX, TSPAN14, TSPAN3, TSPAN4, TSPAN5, TSPAN6, TSPAN9, TTLL6, TTN, TTR, TTYH3, TUBA1A, TUBA1B, TUBA1C, TUBA4A, TUBB, TUBB4B, TUBB6, TUFM, TWF1, TWF2, TXN, TXN2, TXNDC12, TXNDC17, TXNDC5, TXNL1, TXNL4A, TXNRD1, U2AF2, UAP1, UBA1, UBAP2L, UBE2H, UBE2I, UBE2K, UBE2L3, UBE2N, UBE2V1, UBFD1, UBLCP1, UBQLN1, UCHL1, UCHL3, UFC1, UFM1, UGDH, UGGT1, UGP2, ULBP2, UPF2, UROD, USO1, USP14, USP15, VAMP3, VAMP5, VAPA, VASN, VASP, VAT1, VBP1, VCAN, VCL, VCP, VDAC1, VDAC2, VDAC3, VEGFA, VEGFC, VIM, VPS26A, VPS26B, VPS28, VPS35, VPS37B, VTA1, VTN, WARS1, WASL, WDR1, WDR77, XPNPEP1, XPO1, XRCC5, XRCC6, XYLT1, YARS1, YBX1, YBX3, YIPF3, YKT6, YLPM1, YRDC, YWHAB, YWHAE, YWHAG, YWHAH, YWHAQ, YWHAZ, ZG16B, ZNF518A, ZYX
